Paper: PMC3159683
Gene lists read by software from the paper's tables and supplementary files (Rummagene). Names were converted to human gene symbols, whatever the organism studied; row order is not kept.

Column: mv-v17-2197.nxml--Gene
Caption: The clinical data of the available patients with mutations were listed in **Table 3**  The clinical information of the patients with congenital cataracts and identified mutationsCRYAACRYABCRYBA1CRYGDCRYGSGJA3
Genes (6): CRYGD, CRYBA1, CRYAA, GJA3, CRYGS, CRYAB
